Paper: PMC11625886
Gene lists read by software from the paper's tables and supplementary files (Rummagene). Names were converted to human gene symbols, whatever the organism studied; row order is not kept.

Column: dmm-17-052015-TableS1.xlsx-HFD_ver_ND-gene_name
Genes (187): ACSL5 ACSM1 ADAMTS1 ADTRP AMER2 ANKDD1B APLN APOD ARID5A ATF3 ATOH8 ATP1A2 BAG2 BARX2 BHLHE40 BTG2 C17orf67 C1orf87 CA12 CAMK1D CCDC138 CCDC62 CCIN CCN1 CCNB1IP1 CCNE1 CD74 CEBPB CFAP92 CHCHD10 CHI3L1 CHML CHRNB3 CIART CIMIP2B CIT CKMT2 COX7A1 CPEB3 CREG1 CRYBB2 CRYGN CRYM CWF19L2 CYP26C1 CYTL1 DCT DHRS2 DIO3 DNALI1 DNMT3B DUSP1 DUSP2 DUSP6 EDARADD EDN2 EFNA5 EGFL8 EGR1 EML1 EPHA2 ETV3 FABP12 FAM110C FANCD2 FIGLA FLRT2 FLVCR2 FNDC8 FOSB G0S2 GAPDH GHRL GJA1 GLRX5 GNB4 GPN3 H1-2 HCRT HES1 HES2 HHIPL2 HP HSD17B2 HSF2BP ID1 ID2 ID3 IL13RA1 IRX5 ISG15 KCTD16 KLF10 KRTCAP3 LPAR6 LRAT MAFF MFAP4 MFRP MISO1 MRPL17 NPVF NPY1R NR1I3 NR4A1 NR4A2 NUPR1 OCA2 OPTC OTOR P2RY6 PANX3 PAQR9 PDILT PIK3CB PKIB PLA2G5 PLA2G7 PLEKHB2 PMEL PNMA8A PPEF1 PPP1R1B PPP1R3C PRELP PTS RAB27A RAD54L RASD1 RASL11B RDH5 RFLNB RGS7 RNASE4 RNF212B RNF32 RPE65 RPL32 RPS21 S100A11 SDHAF1 SERTM1 SFRP5 SFTPD SLA2 SLC19A2 SLC1A2 SLC22A4 SLC22A8 SLC39A12 SLC45A2 SLC6A20 SLC7A10 SLCO1A2 SMIM33 SNRPD2 SNX7 SOWAHC STRA6 SYNJ2 TEAD3 THSD7B TIFAB TIMP3 TLE7 TMC1 TMEM52 TMEM98 TMPRSS11A TNFSF13B TPH1 TRIM67 TSTD2 TTR TUBE1 TYRP1 UBE2U USF3 VAMP5 VIP WFIKKN2 XKR7 XYLB ZFP36L1 ZFP36L2 ZNF157 ZNF280B

Column: dmm-17-052015-TableS1.xlsx-HSD_ver_ND-gene_name
Genes (519): ABCB1 ABCG5 ABHD16B ABRA ACSF2 ACSL5 ACTA1 ACTC1 ACTN2 ACTN3 ACVR1C ADAMTSL1 ADCYAP1R1 ADGRA2 ADGRG6 ADORA3 ADTRP AGL AGMO AHCYL2 AK8 ALDH1A1 ALDH1A3 AMPD1 ANLN ANXA1 ANXA5 AOX1 AP4B1 APBB1IP APCDD1 APLN APLNR APOBEC2 APOD APOLD1 AQP4 ARSG ASS1 ATF7IP2 ATP1A2 ATP2A1 BACE2 BAG2 BAMBI BAZ1A BCAM BCAS1 BCO1 BGLAP BGN BMP2 C11orf87 C17orf67 C1QTNF5 C1orf115 C1orf87 C7orf57 C8orf34 CA12 CA6 CA8 CARD10 CASQ1 CASQ2 CAVIN1 CAVIN4 CCDC152 CCDC3 CCKAR CCN1 CCNE1 CCNE2 CD74 CD9 CDC42EP1 CDC42EP2 CDH3 CDKL4 CEMIP CENPU CEP192 CFAP92 CH25H CHML CHST3 CIDEA CIT CKM CKMT2 CLDN20 CLDN5 CLIC1 CLRN1 CLRN2 CMBL CMYA5 CNDP1 CNP CNR1 CNTN2 COL8A1 CPXM2 CRYBB2 CRYBB3 CRYGN CRYM CSDC2 CSF1R CSRP1 CST3 CST6 CTBS CTF1 CTSC CTXN1 CYP1B1 CYP26B1 DAAM2 DBNDD2 DCN DCT DDIT4 DDIT4L DES DHH DIO3 DNAAF19 DNMT3B DPT DSG2 DUSP2 DUSP4 DUSP6 ECEL1 EDA2R EDARADD EDNRB EFEMP1 EFHD1 EFNB2 EGR1 EMCN EML2 EMP2 ENO3 ENPP6 EPHX1 EPN3 ERBB3 ERMN ETV1 EVA1B F3 FABP12 FADS2 FAM107A FAM187A FAM194C FANCD2 FBP2 FEZF2 FGFR2 FHL3 FIGLA FITM1 FLI1 FLVCR2 FOS FOSB FSTL4 GABRA6 GALM GAPDH GATM GFAP GFOD1 GJA1 GJA4 GJB1 GJB2 GJB6 GLIPR2 GLUL GNG11 GNRH1 GOLM1 GPC3 GPR157 GREB1 GSG1L2 GSN H1-8 H2BC18 HAUS2 HCRT HEPACAM HES2 HEYL HFE HINT3 HJV HMGCS2 HPSE HSD17B2 HSPA2 HSPB3 HSPB7 IAH1 ID2 IDNK IER3 IGDCC4 IGFBP2 IGFBP5 IL20 IQGAP2 ITGB4 ITIH2 ITPR3 JPH2 KCNH6 KCNJ8 KCNN2 KCTD12 KLHL31 KLHL40 KLK4 KRT8 LAPTM5 LCAT LCP1 LDB3 LGALS3 LGI3 LMO3 LMOD2 LMOD3 LPAR1 LRAT LRRC17 LRRC30 LRRC8E MAFF MAG MAGIX MAL MALL MB MBP MCF2L2 MFRP MFSD2A MND1 MOBP MOG MPZ MPZL2 MRTO4 MYBPC1 MYBPHL MYCBPAP MYF6 MYH13 MYH15 MYH3 MYH4 MYH7 MYL1 MYL11 MYL2 MYL3 MYL4 MYL9 MYLK3 MYOC MYOD1 MYOM1 MYOM3 MYOT MYOZ1 MYOZ2 MYOZ3 MYPN MYRF NCF2 NDE1 NDRG1 NEB NECAB1 NES NEXN NGFR NHERF1 NHLH2 NIBAN2 NKX3-1 NOS1 NOTCH3 NPC2 NPVF NR1I3 NR2F2 NR4A1 NRAP NTS NUPR1 OAF OCA2 OLIG1 OPALIN OPN1SW OPN5 OPTC OTOR OTULINL P2RY6 PANX3 PAX2 PCDH15 PCP2 PCP4L1 PDE6C PDILT PDLIM3 PGAM2 PGF PHGDH PHKG1 PIK3CB PLA2G4A PLA2G5 PLA2G7 PLEKHA4 PLEKHB2 PLEKHG3 PLK3 PLLP PLN PLP1 PMEL PMP22 POU2F2 PPP1R14A PPP1R16B PPP1R3A PRELP PRIMPOL PRR5L PRRX2 PRSS33 PRSS56 PSPH PTGR1 PTTG1IP PXYLP1 PYGM QDPR RAB27A RALB RAMP2 RAPGEF3 RARRES1 RASL12 RASSF10 RASSF2 RBP1 RDH10 RDH5 RFLNB RGCC RGS10 RGS5 RHOG RLBP1 RNASE4 RNF32 ROBO4 ROPN1L RPE65 RPH3AL RPL32 RPL3L RPS21 RTKN RYR1 S100A1 S100A11 S100A13 SAMD4A SAPCD1 SCGN SDHAF1 SELENBP1 SELENOP SEMA3B SEMA3G SERPINB2 SERPINB9 SFRP2 SFRP5 SHISA6 SIAH3 SLA2 SLC13A3 SLC16A2 SLC17A8 SLC22A4 SLC22A7 SLC22A8 SLC25A5 SLC26A7 SLC27A2 SLC35D1 SLC38A4 SLC38A5 SLC39A12 SLC43A3 SLC44A2 SLC45A2 SLC66A3 SLC6A13 SLC6A20 SLC7A10 SLCO1A2 SLCO1C1 SLN SMPX SMYD1 SNN SNX22 SNX7 SOD3 SORD SOSTDC1 SOX10 SOX3 SPARC SPARCL1 SPATA46 SPP1 SPRY3 SRGN SRL SST ST6GAL1 ST8SIA6 STAC3 STAT4 STAT6 STBD1 STOM STRA6 STYXL1 SULF2 SYNJ2 TBX15 TBX3 TBX5 TBX6 TCAP TENT5B TF THRSP TIFA TIMP1 TIMP3 TIMP4 TM4SF18 TMC1 TMEM123 TMEM125 TMEM169 TMEM37 TMEM51 TMEM52 TMEM98 TMOD1 TMOD4 TMPRSS11A TNFRSF17 TNFSF13B TNNC1 TNNC2 TNNI1 TNNT2 TNNT3 TOMM20L TPH1 TPM2 TPMT TRDN TREM2 TSKU TSPAN12 TSPAN33 TSPAN6 TTC7B TTR TUBB6 TXLNB TYRP1 UBE2U UGT8 VGLL2 VIP VSTM2A VTN VWF VXN WFIKKN2 WNT16 WSCD2 XYLB YIPF7 ZIC2 ZIC3 ZIC4 ZNF331

Column: dmm-17-052015-TableS1.xlsx-HFSD_ver_ND-gene_name
Genes (430): ABCB1 ACSF2 ACSL5 ADAMTS1 ADAMTSL1 ADGRA2 ADGRG6 ADRA1A ADTRP AEBP1 AGL AGRP AGT AHCYL2 ALDH1A1 ALDH1A3 ANKDD1B ANKRD12 ANKRD34B ANLN ANXA1 ANXA5 APCDD1 APLNR ASPA ASS1 ATP10D ATP1A2 B3GALT2 BACE2 BAMBI BAZ1A BCAM BCAS1 BCO1 BDKRB2 BGLAP BGN BTBD8 BTG2 C11orf87 C17orf67 C1QC C1QTNF5 C1R C1S C1orf87 C21orf91 C7orf57 CA12 CA14 CA3 CA8 CAMK2A CARHSP1 CAVIN1 CCDC138 CCDC152 CCDC3 CCDC34 CCDC62 CCNB1IP1 CD34 CD9 CD93 CDC42EP1 CDC42EP2 CDH3 CDK5RAP1 CEBPB CEMIP CENPU CEP192 CEP290 CHI3L1 CHML CHRNA3 CHURC1 CIDEA CIT CKMT2 CLDN5 CLGN CLRN1 CLRN2 CMBL CMTM3 CNDP1 CNP CNR1 COL1A1 COL1A2 COL3A1 COL8A1 COLEC12 CPNE4 CREG2 CRYGN CRYM CSF1 CSRP1 CST6 CSTA CXCL13 CYP1B1 CYP26B1 DAAM2 DAND5 DBI DBNDD2 DCT DDIT4 DHRS2 DIO3 DNASE2 DOCK1 DSG2 DSP DUSP2 DUSP6 EFEMP1 EFHD1 EFNB2 EGR1 ELOVL1 EMCN EMP2 ENG ENPP6 EPHX1 ERBB3 ERMN EZH2 F2 F2R F3 FABP12 FAM107A FANCD2 FCGRT FGF12 FGFR2 FLI1 FLVCR2 FOS FOSB FSTL1 G2E3 GAB2 GABRA2 GABRA6 GAL3ST1 GALM GAS7 GATM GFAP GJA1 GJA4 GJB1 GJB2 GJB6 GLIPR2 GLRA2 GLRA3 GLUL GMPR GNB4 GNG4 GNRH1 GPN3 GPR22 GPRIN3 GRIK1 GSN GSTO2 H2BC18 HEPACAM HES2 HES7 HFE HHIPL1 HMGCS2 HSD17B2 HTRA1 IAH1 ID1 ID2 ID3 IER3 IFFO1 IGDCC4 IGFBP2 IGFBP5 IL1RAPL2 IQGAP2 ITGB4 ITIH2 ITPR3 KBTBD3 KCND3 KCNG4 KCNH7 KCNJ13 KCNJ8 KCNN2 KCTD6 KLK4 KRT8 KRTCAP3 LCAT LGALS3 LHFPL2 LIMD2 LMO3 LMO7 LOXL1 LPAR1 LRAT LRRTM2 MAG MAL MAN1A1 MANBA MAOB MBP MFRP MFSD2A MGARP MGP MOBP MOG MPZL2 MRAP2 MRTO4 MYL9 MYRF NAV1 NES NEXN NINJ1 NKX3-1 NOXRED1 NPC2 NPHS1 NR1I3 NR2F2 NRGN NTS NUPR1 OAF OCA2 OLIG1 OPALIN OPN1SW OPN5 OPTC OTULINL P2RX4 PANX3 PAQR9 PAX2 PBLD PCDH15 PCP2 PCP4L1 PDILT PDLIM3 PDLIM4 PECAM1 PGM2 PLA2G7 PLCD3 PLCE1 PLCXD1 PLEKHA4 PLEKHB2 PLEKHG3 PLK3 PLLP PLP1 PLPPR5 PMEL PMP22 POU4F3 PPP1R14A PRDM13 PRIMPOL PRKCQ PRR5L PRSS33 PRSS56 PSPH PTGR1 PTHLH PTTG1IP PXYLP1 RAB27A RAB39A RAB3B RAD54L RALB RAMP2 RARRES1 RASGRP1 RASL12 RASSF10 RASSF2 RBP1 RDH10 RDH5 REL RELL1 RFESD RFLNB RGR RGS5 RGS7 RLBP1 RNASE4 ROBO4 RPE65 RPL32 S100A1 S100A13 S100A4 S100A6 SAMD4A SCGN SCN7A SELENBP1 SELENOP SEMA3B SERPINB2 SERPING1 SFRP2 SFRP5 SFT2D2 SFTPD SHISA6 SLC12A4 SLC13A3 SLC17A8 SLC22A4 SLC22A5 SLC22A8 SLC25A5 SLC27A2 SLC35F4 SLC38A5 SLC39A12 SLC43A3 SLC45A2 SLC66A1 SLC66A3 SLC6A13 SLC6A20 SLC7A10 SLCO1A2 SLCO1C1 SNN SNX7 SOD3 SOSTDC1 SOWAHC SOX10 SOX3 SPARC SPARCL1 SPATA46 SPP1 SRD5A3 SRGN SST STAC STAT4 STOM STRA6 SYNJ2 SYNPO2 SYT4 TBX5 TF TFR2 TGFB2 TIMP3 TIMP4 TMBIM1 TMC1 TMEM125 TMEM144 TMEM51 TMEM98 TNFRSF17 TNFSF13B TNNT2 TP53INP1 TPD52L1 TPH1 TRAPPC3L TRARG1 TRIB1 TRIM25 TRPM8 TSC22D4 TSKU TSPAN11 TSPAN12 TSPAN33 TSPAN6 TST TTR TYR TYRP1 UGT8 VAMP8 VCAM1 VEGFC VIP VSTM2A VSTM4 VWC2L VWF VXN WSCD2 ZIC2 ZIC3 ZIC4 ZIC5 ZNF157 ZNF540
